Paper: PMC9907286
Source: Rummagene, which extracts columns of genes from supplementary tables. Genes are given as human symbols even where the study used another organism, and not in the table's order.

Column: IJO-70-3820.nxml--Item
Caption: that comprises two global assessment questions (Ca and Cb) and seven daily-life questions (C1-C7) [**Table 1**]  Rasch analysis results of Catquest-9SF questionnaireMNSQCaCbC1C2C3C4C5C6C7
Genes (6): C4A C2 C3 C6 C7 C5
